Paper: PMC4152945
Gene lists read by software from the paper's tables and supplementary files (Rummagene). Names were converted to human gene symbols, whatever the organism studied; row order is not kept.

Column: v1.xml-Table_3-Expression
Genes (9): GBP5 IFI35 INKA2 LGALS9 RMI2 RNASE2 SP140 TIMM10 TNFSF10

Column: v1.xml-Table_4-SNP_Annotation
Genes (12): CEMIP CRPPA CTNNA3 DKK3 DNAH17 NKAIN3 NR1D1 PCM1 PRPF6 RGS9 SDK1 ZBTB6

Column: v1.xml-Table_4-Expression
Genes (17): BATF2 BST2 GBP5 HERC6 IFI35 ISG15 MDK MT2A PARP12 PSME2 RIGI SAMD9L SP140 TIMM10 TNFSF10 UBQLNL XAF1
